Paper: PMC4537185
Gene lists read by software from the paper's tables and supplementary files (Rummagene). Names were converted to human gene symbols, whatever the organism studied; row order is not kept.

Column: v1.xml-Table_2-AssociatedGeneA
Genes (6): ATP2B2, IQCB1, EAF2, EIF2AK4, AKR1E2, COMT

Column: v1.xml-Table_4-Unnamed_5
Genes (29): ST6GALNAC2, PTPN11, OSBPL3, FERD3L, GALNTL5, ZFAND2A, TPH2, PLXNA4, SAMD12, HECW1, LYRM4, SP8, C10orf120, MSI1, ACAD11, GPC6, OR11G2, AP3B1, PPP3CA, PIK3CG, FEZ2, RBMS3, RPL18, SHMT1, GPATCH2L, EPHB3, RALB, PLN, CARD11

Column: v1.xml-Table_5-Results_of_Current_GWA_StudyB; v1.xml-Table_5-Unnamed_6
Genes (8): KLF9, INSIG2, CTNNBL1, CDKAL1, PFKP, FTO, MRPS22, MC4R
